Source: Rummagene, which extracts columns of genes from supplementary tables. Genes are given as human symbols even where the study used another organism, and not in the table's order.

Genes (18): MT-CO3, IDH2, MT-CO2, MT-CYB, PPIA, MT-ND2, AK1, MT-ND1, MT-ND4L, ACTB, ATP5PD, MT-CO1, MT-ND4, MT-ATP8, MT-ATP6, MT-ND3, MT-ND5, MT-ND6
Column: 1746-6148-9-87.nxml--Primer_name
Caption: mtDNA copy number was determined using real-time PCR as previously described with some modifications [**1**]  Primer sequencesCOX1COX2COX3ND3CYTBND1ND2ND4LND4ND5ND6ATP6ATP8IDH2AK1ATP5HPPIA18SMT_controlregionMT_GRE_negMT_MeDIP_negIDH2_promoterAK1_promoterATP5H_promoterPPIA_GRE_negACTB_MeDIP_neg

Genes (17): MT-ND5, IDH2, MT-ND6, MT-CO2, AK1, MT-CO3, MT-ND3, MT-CYB, MT-ND1, MT-ATP8, MT-ATP6, MT-ND2, MT-ND4L, PPIA, ATP5PD, MT-CO1, MT-ND4
Column: 1746-6148-9-87.pdf-1-Primer_name

Paper: PMC3644494
